Paper: PMC4513854
Gene lists read by software from the paper's tables and supplementary files (Rummagene). Names were converted to human gene symbols, whatever the organism studied; row order is not kept.

Column: supp_gkv568_nar-03416-x-2014-File017.docx-0-Gene
Caption: SUPPLEMENTARY DATA
Genes (7): CCNB1, CCNB2, CDK1, MTCH1, SASH1, TOP2A, USP15
